Source: Rummagene, which extracts columns of genes from supplementary tables. Genes are given as human symbols even where the study used another organism, and not in the table's order.

Genes (5): PCNA, METTL3, MMP3, IL6, MMP9
Column: fmed-08-607585.nxml--Gene
Caption: IL-6, MMP-3, MMP-9, PCNA, and β-actin (the primer sequences are shown in Tables 1, **2**)  Primer sequences used in real-time quantitative PCR for human genesMETTL3IL-6MMP-3MMP-9PCNAβ-actin

Paper: PMC8290917
